Paper: PMC12697691
Source: Rummagene, which extracts columns of genes from supplementary tables. Genes are given as human symbols even where the study used another organism, and not in the table's order.

Column: iovs-66-15-19.nxml-Table_2-Unnamed_0
Genes (6): IDUA, CABP4, NYX, TRPM1, CACNA1F, RS1

Column: iovs-66-15-19.nxml-Table_5-Gene
Genes (21): WDR73, CLN3, PEX1, HGSNAT, GNB5, PCDH15, CACNA1F, POLG, ERCC6L2, PMM2, IDUA, TPP1, CD40LG, SRD5A3, USH2A, OAT, MYO7A, MERTK, AP3B2, GNB3, TRPM1

Column: iovs-66-15-19.nxml-Table_6-Gene
Genes (5): OAT, ABHD12, AP3B2, PDE6A, PCDH15

Column: iovs-66-15-19_s001.pdf-1-Unnamed_0
Genes (5): CABP4, RS1, TRPM1, IDUA, NYX

Column: iovs-66-15-19_s002.xlsx-SuppTable1-Gene
Genes (32): NR2E3, CRB1, PMM2, NMNAT1, ERCC6L2, TPP1, GNB3, CNGB3, CACNA1F, PEX1, RDH5, USH2A, GNB5, OAT, IDUA, TRPM1, SRD5A3, AP3B2, PROM1, NYX, CLN3, RHO, ABCA4, C1QTNF5, PCDH15, RS1, GUCY2D, ABHD12, POLG, GRK1, MYO7A, CABP4

Column: iovs-66-15-19_s002.xlsx-SuppTable2-Gene
Genes (18): TRPM1, NYX, PROM1, OTX2, RS1, GNB3, GPR179, CLN3, CHM, IDUA, ABCA4, CRX, CACNA1F, CD40LG, CABP4, WDR73, MERTK, PCDH15

Column: iovs-66-15-19_s002.xlsx-SuppTable3-Gene
Genes (13): WDR73, CACNA1F, PDE6A, RS1, HGSNAT, PMM2, ABCA4, ABHD12, NYX, CRX, TRPM1, OTX2, CABP4

Column: iovs-66-15-19_s002.xlsx-SuppTable4-Gene
Genes (17): CACNA2D4, CDH23, RS1, PDE6B, IDUA, CACNA1F, PCDH15, USH2A, NYX, DRAM2, MYO7A, KCNV2, GRM6, TRPM1, MED17, BCORL1, WDR73

Column: iovs-66-15-19_s002.xlsx-SuppTable5-Gene
Genes (56): GRK1, IDUA, OPA1, C1QTNF5, CACNA1F, NMNAT1, PEX3, RP1, MERTK, RDH5, WDR73, CD40LG, PROM1, TRPM1, RS1, PDE6A, MYO7A, NR2E3, ABCA4, CRX, ABHD12, EYS, GUCY2D, OAT, PCDH15, CLN3, GPR179, SRD5A3, KCNV2, TPP1, RHO, HGSNAT, USH2A, GRM6, AP3B2, PEX1, CRB1, ARHGEF18, IMPG2, PCYT1A, PNPLA6, RP1L1, POLG, OTX2, CDH23, CDHR1, CPLANE1, GNB5, PMM2, CHM, ERCC6L2, NYX, CABP4, TRIM32, IFT172, GNB3

Column: iovs-66-15-19_s004.docx-0-Affected_Gene
Genes (31): OAT, WDR73, GUCY2D, GNB5, ABHD12, AP3B2, HGSNAT, SRD5A3, OTX2, ERCC6L2, USH2A, CHM, NMNAT1, C1QTNF5, CD40LG, CRX, MYO7A, GNB3, CRB1, CLN3, TPP1, PROM1, GRK1, RHO, GPR179, PMM2, PCDH15, ABCA4, PDE6A, POLG, MERTK

Column: iovs-66-15-19_s006.docx-0-Gene
Genes (40): GNB3, PROM1, CD40LG, GNB5, WDR73, CABP4, CLN3, CRX, NYX, GUCY2D, POLG, NMNAT1, SRD5A3, CRB1, USH2A, PMM2, GRK1, OAT, OTX2, ERCC6L2, PEX1, RS1, TPP1, GPR179, MYO7A, ABCA4, NR2E3, PCDH15, C1QTNF5, AP3B2, RDH5, ABHD12, CHM, HGSNAT, RHO, PDE6A, MERTK, IDUA, CACNA1F, TRPM1
